Paper: PMC10296139
Gene lists read by software from the paper's tables and supplementary files (Rummagene). Names were converted to human gene symbols, whatever the organism studied; row order is not kept.

Column: biomedicines-11-01622.pdf-0-Unnamed_0
Genes (5): AQP1 DBP HR MLC1 SGSM3
